Paper: PMC10991821 (part 2 of 2)
Gene lists read by software from the paper's tables and supplementary files (Rummagene). Names were converted to human gene symbols, whatever the organism studied; row order is not kept.

Column: Table_1.xlsx-Supplementary_Table_5-Unnamed_6
Genes (120): ANKRD37, CPXM1, GPR84, MEIS3, GIPR, HS3ST2, NTSR1, NPTX2, MRGPRE, LOC105371206, MMRN1, IL6, CHORDC1, AQP3, GRM2, OSGIN1, SMYD1, TAFA1, GZMM, POSTN, DNAJB1, MCF2, ADRA1D, H2BC11, ARC, TREM1, REP15, TOP2A, MUC5B, PDE1A, SLC23A3, THEMIS, SLCO4A1, PLAU, KCNC2, HSPA1B, NPAS4, BAG3, CCL4L2, OR7C1, PTX3, WNT2, INSRR, CCL2, METTL27, TBX1, NPY2R, EDN1, RIPOR3, OSM, SPACDR, CPLX3, GNG13, KCNJ6, FAM167B, EGR1, HSPB1, FOXD2, LPO, ULBP2, SLC5A3, CHRM5, KRT18, CYP26B1, S100A12, MYBPH, SCEL, MROH5, ZWINT, FAM163A, WNT9A, CELSR1, PCK1, SGO1, CCKBR, FOSB, SLPI, HBD, SERPINH1, CD177, TLL1, NWD2, MMP8, CLSTN2, IL1B, DUSP2, LOC105371216, PPM1J, SYCE3, CD248, CCL3, PCDH20, ACSM1, STX1A, BNIPL, LIF, RTN4R, KLK7, SLC7A9, LCN10, ASF1B, ADRA1B, PTER, HSPA1A, CPNE9, NEUROD2, ALOX15B, SMPX, SOHLH1, TUBB3, SLC17A7, AGTR1, HLA-DOB, CRH, CH25H, DDC, CKM, OR7A5, FCGR1A, HGFAC

Column: Table_1.xlsx-Supplementary_Table_5-Unnamed_9
Genes (256): MATK, CYP26B1, TUB, CNTN6, GINS4, PERCC1, EZH2, SPACDR, HSPA1B, TAS2R10, SLC6A4, KLHL13, SECTM1, CBLN1, DYNLT5, KLRC1, P4HA1, CACNB3, CYP2S1, RTN4RL2, HIGD1C, IL12RB2, BNIPL, CORT, SSC5D, ACTRT3, HPGD, B3GNT8, PCDH20, PFKFB1, DUSP2, CMTM1, PIP5K1B, RHD, GABRA4, ONECUT2, TTC34, DGKH, SLC26A7, KCNJ6, GCNA, BACE2, PDGFD, RDH12, KRT18, NNMT, BMP4, PTGS2, NMUR2, FMOD, NKPD1, ANKK1, OLFM3, MMRN1, PITPNM3, AKR1C1, WDR62, SLC26A6, GNRH1, CCN4, LMNTD1, NWD2, ANGPT2, CYP27C1, RAB3C, CCDC62, SLC17A7, SERPINA5, RNF122, CHRNA4, NOXO1, TPRG1, IGFBP6, SGO1, ADH1B, HSPB1, TUBB1, CNTN4, SLC6A20, IKZF3, ADAMTS12, PAQR5, GFRA1, DMBT1, MYO1A, EHF, SIAH3, LSMEM1, ACOXL, PGM2L1, ADGRV1, MBLAC1, AFAP1L1, COL1A1, GBE1, CLSTN2, SCARA5, RGR, PCOLCE, FAM228A, SLC13A4, ZC3H12A, ZNF385D, PRSS36, SCRT2, PALM3, SLC2A13, LPO, PPDPFL, KCNE4, KLF5, CACNA1G, PLEKHD1, RALYL, SLC7A9, CYP4F3, ERC2, REEP1, GJB2, CSNK1A1L, STEAP4, SLC5A3, CASP6, NPFF, POSTN, BEND4, A4GALT, PKP2, CKS2, SDC1, H4C6, GNG3, CADPS2, CPNE9, SV2C, C7, SLC39A5, FAM43A, FZD10, F2RL2, NPTX2, IL27RA, EBF3, OSBPL10, SYT1, CLEC17A, LOC107987042, LSP1, S100A4, GABRD, RNF222, CCDC169-SOHLH2, OR2L2, CYP1B1, SARDH, SOWAHD, RSPO2, TRABD2B, RTL9, SLPI, DES, BMP5, ITGA10, IGFL4, SERPINH1, NPM2, BCL6B, ADRA2B, SLC5A5, DDIT4L, KCNQ5, SLITRK4, SCGB1D2, STC2, KLF4, ACKR4, CD200R1, SSTR1, WFIKKN2, ZNF98, SLC47A1, OGN, VEGFA, MYOZ3, ANKRD18B, HILPDA, TDRD5, SNTG1, MLPH, ELFN1, CHORDC1, NXPH2, PLN, VWC2, FOXL2, IMPG1, HSPA1A, OXTR, PTPN3, CARD16, GSG1L, KLHL1, SLC18A2, SLC16A10, HOXB3, PRDM6, WNK4, GALNTL6, DSP, C8orf48, FADS6, TSKU, KCND3, GRHL3, LAMP5, FLT4, FAT2, TFPI, ATP2A3, TRPV2, MME, STYK1, ALDH1A1, CFAP90, SACK1H, COL3A1, MRGPRF, GPX7, CFAP119, ERICH6, CFAP300, OSGIN1, GDPD3, TRPC6, ARL4A, TMEM255A, GRIN2D, THBS1, ADAM33, ACOT4, HSPA6, SERPINF2, ST8SIA6, COL8A1, DAB1, RGS4, MICB, SMIM1, VGLL3, DNAJB1, C1orf226, PDK1, CCDC170, CXCR4, TMEM139, UNC13C

Column: Table_1.xlsx-Supplementary_Table_5-Unnamed_11
Genes (93): CXCR4, AKR1C1, MICB, CPNE9, CNTN4, GABRD, SV2C, OXTR, COL1A2, DNAJB1, TMEM255A, CACNA1G, KLHL1, SLC5A3, EHF, ZMAT4, ALDH1A1, VWC2, SLITRK4, HILPDA, SLC47A1, NR4A2, CYP4F3, HSPA1B, ADGRV1, RASGRP1, DGKH, SLC2A13, OSGIN1, KCND3, PCDH20, SLC18A2, HSPA1L, DSP, PRX, GCNA, SNTG1, C7, OLFM3, GBE1, STC2, RALYL, SERPINA5, CDH7, NPM2, THBS1, VGLL3, FAT2, WDR74, GFRA1, CACNB3, GLRA3, HSPA6, FAM43A, KCNQ5, CYP26B1, LAMP5, INPP4B, ADH1B, GABRA4, NYAP2, CBLN1, ZIC2, SERPINH1, KCNE4, KLHL13, DAB1, SLC10A4, CADPS2, ZNF385D, ST8SIA6, ELFN1, DDIT4L, HSPA1A, EBF3, VEGFA, KCNJ6, BEND4, ANGPT2, STEAP4, DCC, OSBPL10, NPTX2, CORO2A, OGN, FGF13, GSG1L, COL8A1, CYP4F12, MGP, IGFBP6, CYP1B1, RSPO2

Column: Table_1.xlsx-Supplementary_Table_5-Unnamed_12
Genes (95): BOK, SOWAHB, COL6A3, ANKRD18A, EMX1, GNG8, NUP210L, DNAJC5G, TACR3, ZIC4, NMUR2, SLC5A11, FGF11, H1-1, PCDH11X, PIEZO2, ATAD3C, CD22, KIF19, HTR1D, H3C15, SLC22A8, SYTL4, USP43, DNA2, CLIC6, GLP2R, CPNE4, SLC38A11, FA2H, S1PR5, GALNT6, SERPINH1, LRP2, SH2D6, HSPA1B, P2RX7, IMPG1, LRIG3, PTK6, TGFB3, KCNS1, SOSTDC1, SLC6A20, SLC13A4, AZGP1, UHRF1, GIPR, MROH6, DEPDC7, GABRE, LGR5, ACP7, SLC26A6, PLOD3, TMEM233, ADA, TMEM273, SPON2, TGM3, WHRN, PCDH11Y, GREM1, SAP25, GABRQ, HSPA6, SLC30A3, SH3TC2, CHST3, LYPD8, MGP, COL26A1, NGFR, RSPO2, ECRG4, OSGIN1, LDLRAP1, H3C14, NEUROD6, RGS9, GPR141, SLC39A4, IP6K3, HPN, HSPA1A, CASS4, PRIMA1, DRD2, G0S2, EGR4, SLC22A6, DUSP4, KREMEN2, HSPA1L, CLCA4

Column: Table_1.xlsx-Supplementary_Table_5-Unnamed_13
Genes (14): TRIM5, GPSM3, CMTM5, GPR6, FOLH1, IGFBPL1, TOGARAM2, DYNLT5, TNC, ADAMTS2, DNASE1L2, MUC19, IKBIP, FANCD2

Column: Table_1.xlsx-Supplementary_Table_5-Unnamed_14
Genes (495): IRF5, MTFP1, VRTN, GPRC5A, PAX1, CCND1, FBXO9, RALYL, PCSK6, SIGLEC9, AARD, SGK3, MAP2K2, ZXDC, KLF17, PROK2, ZNF473, APOLD1, LEPR, LRRCC1, CEP104, IMPDH1, ALDH7A1, FAM110C, DLK1, COTL1, MXI1, SDCCAG8, IRAK1, C18orf54, ROBO2, ARSA, KDM4C, YARS1, HERC4, PRELID2, KDF1, SIGLEC5, PCSK1, NT5C3B, AP1B1, TRIM63, SERPINH1, L1CAM, SPTLC3, DEF8, PRKCA, NR2F6, MBNL3, MAST2, TUBB8, ARHGEF5, PLTP, INTS11, FMNL1, POLR3H, GRPEL2, PARD6G, ZNF664, MAPK9, GABRD, CAPSL, N4BP2, BTBD6, ZNF704, AOC2, PITPNM1, KCNN3, FLG, DSEL, PPP1CA, FOXP4, DOCK1, GABBR1, FZR1, CACUL1, ACAD9, SLC8A2, SLC1A4, SERAC1, MS4A6A, KRTAP5-8, C5orf22, MCF2L, EFNA5, DEAF1, RUNX3, METTL16, SLC25A25, IGFBP3, RNF41, IL1RAP, AEN, EOLA2, ECE2, ADAMTS1, NUDCD2, NAIP, SBSPON, SLC25A23, CHD7, APC2, MRM2, MRPL49, ZCCHC24, ROCK1, CLUH, CTSB, CBFA2T2, PTK2B, PICK1, GPX3, NOB1, SAP18, MDFIC, TMPRSS3, SYNJ2, ENTPD3, TSPOAP1, CABP1, NPTN, ZEB2, CNTNAP3, CTAG1A, TRPV2, MOBP, MAP7, ALDH1A1, GRAMD1A, CDC50B, KNCN, HSFY2, TCIM, ZNF546, GPR183, PFN3, POMGNT2, FBXO44, KLRG2, PRKAR1B, CD300A, ENO1, MITF, HSPA8, ZBTB20, TLE5, SERBP1, SPDYE1, KIZ, TNFRSF1A, SDC4, EHD1, JMJD4, CLU, HNF4G, IGFBP5, DDX60L, SIAE, NADK, RILP, GNG3, NOL6, RBMY1E, TIMM17A, SDR16C5, HLA-DRB1, PTPRN, ZNF516, ZCRB1, ZG16B, CCAR2, TRMT9B, AGBL2, WNK2, QKI, PNLIP, GPR84, NRN1, MTAP, SEMA6A, ORAI2, GPX8, RGS19, BEST3, PAIP2B, ANXA13, DNMT3B, GRIP2, PHIP, USP9Y, HBS1L, TUBB4A, APAF1, RAI14, COMTD1, CPM, SCAND3, FBXO34, RAB3IP, HLA-DRB3, RNF32, B2M, CEACAM4, FMNL3, VAV2, MOAP1, MBOAT1, HTR1F, GSG1L, CDT1, MRGBP, BBS5, FEV, FRYL, ERMN, ATP1A4, MACROD2, FAM32A, KIF5A, SEPHS1, LRPPRC, QNG1, ASAH2, CES3, NTRK3, EPCIP, FILIP1, DOK6, MMP2, TRAK2, MAN2A1, TMED2, KIRREL2, FBXO3, SOCS7, SLCO1A2, RNPS1, SYNGAP1, HLA-DRB5, STX1A, EPHA6, PGLYRP1, SLF2, KLHL4, CNTN6, MTHFR, BRSK2, RASL10B, GPR161, DPY19L4, ZNF501, NTN1, PKP4, MORF4L2, RGS6, MYCN, ATP5F1B, MIGA2, SLC1A6, PGAM5, NEUROD2, CD22, CHRNA6, KLRC3, SDC1, GREM1, MIA2, ARL4A, SLC20A2, ZNF226, FOXF1, AKR1B10, ABCB9, AAMP, FANCD2, CNTN1, CNTN4, MEAF6, NDST3, FADS3, MAMDC2, CSF2RA, PRELID3B, FGF1, CHURC1, MTCH1, DET1, CLN3, TUBA4A, FUT1, SAR1A, MAN1C1, STK38L, CLTCL1, DMTN, UNC5D, CHGB, CLCF1, DKK3, NRDE2, CDS2, RNF128, ZFAND3, MLST8, UBR4, NCKAP1, CFTR, SECISBP2L, GFRA1, TYMS, IDS, DICER1, GULP1, ASPA, PRDM15, ELMOD3, SHTN1, PGAM1, SDC2, KLRC2, CDK19, TANGO2, HNRNPR, VSIG1, ALOX12B, WBP2, ZBTB24, TTPAL, CBLN2, SMN1, BPTF, AK4, SMIM24, XAF1, SUV39H1, ZFX, ZSCAN18, ENPP5, LGALS3BP, AVL9, NTSR1, EFNA3, B3GALT1, PFN2, PRCP, AKT2, KLF1, SLC24A1, FCN2, MAP4K4, PRDX2, SHROOM1, SUFU, RUVBL2, PER1, DTNBP1, GAB1, GBGT1, CNKSR2, GRINA, ADAMTS9, RIC3, CCNL2, STRIP2, TNRC6C, RAP1GAP2, BCL7B, TMEM87A, RPE65, CAMKK1, AGTR1, CYYR1, PNLIPRP2, BAZ2B, RERG, ITIH2, ARFGEF2, GYG1, EDN3, PITRM1, PGAP1, PTP4A2, TRIM22, MS4A14, SDHA, ANKS1B, HLA-DRB4, ZNF396, PIANP, TAC3, ADCY2, MXD4, SNRPN, CFAP100, TRAF1, NUP93, SARDH, CPN2, DLL1, TEX14, SLIT1, CDH1, TMEM139, TMEM26, CDK2AP1, TH, ATP6V1C1, TBCD, FAM81B, ARMC3, VDR, HTR5A, FAH, BCR, SMIM29, RUNDC3A, TNK2, RHOF, SLC45A1, FAM187A, CAMSAP3, MINDY1, FPR1, RICTOR, EMX2, AFF3, LRAT, HSPB8, CNIH3, ZBTB46, NDNF, TNMD, AGMAT, S100P, ARHGDIA, CFAP210, RASGRP3, PDLIM2, GBX2, SPATA31C1, KCNJ2, ARHGEF4, ITGA9, DTX1, PTGES2, ST18, ZAR1, MEIS3, SRRD, ECM2, ADAM12, CPEB2, ANKFN1, LILRB1, SHC4, KLHL13, CD276, RIMS1, DCLK1, CPLX2, PRKG1, CSNK1E, SLC18A2, AGPAT2, GALE, EIF5A, HIPK2, NCR1, TMC6, TRPS1, RET, TUBGCP2, EN1, ZDHHC13, TCF25, PGK1, PTPRN2, NIPSNAP1, CTAG2, APOC2, SLAIN1, ZSCAN30, COL20A1, TCF7, TOMM34, GBP3, PIK3IP1, OSBPL10, RASD1, EPDR1, BDNF, ZNF682, ITGBL1, HIP1, CREBBP

Column: Table_1.xlsx-Supplementary_Table_5-Unnamed_15
Genes (45): DLC1, GRHL1, GRIN1, RGS10, DEFB125, PIP5K1B, GPRIN3, C3orf22, TYMS, DMD, PDPK1, USP20, KCNH8, PPIL1, SLC4A7, TRPV2, TRIP13, ATP8A2, CPB1, RSPO3, TMEM128, RECQL, SLC2A13, CHRM3, IMPG2, LELP1, EPHA5, GPR15, CHAC1, KLK7, INPP4A, KLRC3, H1-7, DCAF13, GDA, RDH16, SLC17A8, CCNF, CEP57L1, OPRK1, DENND1C, TEAD3, CLIC4, PHF12, AKNAD1

Column: Table_1.xlsx-Supplementary_Table_5-Unnamed_16
Genes (44): NHLRC2, RECQL5, DAB2IP, DPYS, ZNF708, GRHL1, RPL27A, ZNF710, CLRN3, FLCN, SOCS4, SLC30A4, SLC35A2, BPIFB6, MAFB, OR2M2, CCNJ, TSLIG3B, SLC16A5, POLDIP3, HOXA7, C3orf22, ANKRD7, MORN1, PRDM14, APOF, CTU2, SFTPD, IRF7, HSD11B1, S100P, RMI2, RXFP4, GPR20, SMPDL3B, EIF1AD, COL21A1, GFM2, CPPED1, GHR, CCDC42, KCNH7, HM13, HRH2

Column: Table_1.xlsx-Supplementary_Table_5-Unnamed_17
Genes (61): OR8U3, FAP, IDS, VIPR1, CPNE9, ZNF430, ZFP69, OR6V1, RXFP4, HYAL3, SLIT3, EIF1AD, KLK7, TYMS, TRPM3, CLSTN2, LGALSL, MFAP5, GRHL1, H1-7, SEMA7A, ILDR2, STXBP4, MYBPC1, CRABP1, VIP, INS, RAD51AP1, CLIC6, FEZF1, E2F2, E2F1, SCGN, PIP5K1B, NUTM1, FANCF, LGI1, ITGB8, SLC39A12, ARSF, KISS1R, AURKB, STAC2, CHRM3, PRDM14, TTR, EGR2, SEMA4G, GRIK1, SLC16A10, BARHL1, RANBP3L, NDST3, CPA2, NXPH2, ANXA4, COL13A1, STAP2, IRAG1, OR4D11, GABRA6

Column: Table_1.xlsx-Supplementary_Table_5-Unnamed_18
Genes (940): NPHS1, HHLA2, TLL2, ORMDL3, SMURF1, P4HA1, SLC19A1, PGGT1B, TMPRSS13, ACAD10, H1-6, KCNQ3, KANK4, RNF17, PSMD6, BEND4, KLHL13, BLZF1, ATP9B, PPP1R3A, TAF13, SERPINA2, CYP4A11, IGF2BP3, ARL11, ZBTB10, FAM133B, NPHP1, SEL1L2, OGT, NMT2, MDGA2, DLK1, SLC39A2, SHANK3, POPDC2, CLIC6, NDUFA10, TESMIN, SLC23A1, PHAF1, SEC14L2, OTUD4, IFNA2, SSTR1, ERICH5, DCAF13, TRPC6, SLC9A7, NDST4, SCG2, PPP4R2, DEFA5, CATSPERG, CABCOCO1, EFHC2, SCFD2, KCNJ3, RARB, KCNA5, OLFM3, GHRHR, ZNF346, PSMB2, SV2C, TRIB3, NOC4L, AMBRA1, ENDOU, RHEB, COL1A1, REEP1, PCBP2, EQTN, TSC22D1, GTF2IRD2, OR7C1, RGS4, MTHFSD, TAF8, RGS5, CADPS2, CHORDC1, PHF19, FAM47E, FAAP20, GPX3, THPO, CARS2, BPIFC, ARHGAP24, SDC1, VMA21, HTR1F, TIFA, SCUBE1, BEST3, NR5A2, NPNT, VAV3, C8orf34, DIRAS2, PAPPA, PDE7A, PRELID2, LIPF, CA8, DCAF8, PRPF18, CASP1, ACER1, PIGK, ZFP41, SAA1, ALG5, GSDMB, MAGI1, SLC25A53, PIDD1, RHD, SLC28A1, PMEL, HSPB1, SNX20, SLC8A1, LRRC34, CHD5, ICOS, NPPC, CXADR, ARL17A, ACSF3, SOX2, AGTR1, TASP1, SFT2D1, PRKCA, SPRED2, DTYMK, STYK1, PDLIM1, SLC10A4, CFAP92, MASP2, TRIM34, TPBG, GAS1, TFAP2A, RGS6, LRRK1, ARG1, RANBP17, AKR1C3, FABP4, CLEC2B, TNFRSF10C, TLR3, ADAMTS19, SEC16B, PEX11G, MAGEA8, AQP12B, ASB4, PDLIM7, GRP, SLC35F5, SSMEM1, LMO7, SCEL, ESR2, CAMK1G, FOXA2, ECE1, YIPF2, SVEP1, SLC5A3, GPR161, CUX2, NCF4, CSAG3, STC2, CETP, OTUD1, SUSD2, TOR1AIP2, YME1L1, SGSH, ENPP3, TENT5C, GPR20, TXNRD1, CCDC185, SLC6A3, CACNA1C, GRIA3, RBM3, NLRP13, FGB, SAXO2, REPS2, MATR3, DEFB125, BRD7, ACAP2, KCNS2, CLDN15, TRIM6-TRIM34, TMCO6, CCDC169, TOR1AIP1, GNG2, TRABD2B, DYNLRB1, MTPAP, CREBBP, PCDHB9, SMAD4, B4GALT6, CLDN23, FYB1, CLCA1, HELLS, HOXD10, TNFRSF11A, AFDN, AMER3, RAD51B, KCNJ1, CTXN3, IGK, CKAP2, ZSCAN30, FOXK2, ARMH1, GP2, SLC25A41, COA1, LGALS8, CRB3, TNXB, RAB7A, ACTRT3, RDH12, RABGEF1, WDHD1, RERG, TMEM79, IL12A, MYO10, WNT6, TBC1D19, SOX4, PHF21A, YIPF4, PID1, WDR27, ZNF718, RBPMS2, SERPINB13, MICB, DOCK5, KNL1, KCNB1, GFRA1, CHRM2, KRTAP4-4, TTC9B, TACR1, NAA30, FANCB, OXR1, SLC10A2, TEX29, IFT80, SIRT4, CTHRC1, ISLR, ITGA8, VN1R4, LRRC55, VPS53, RNF151, RAB21, NLRC4, GPR157, AFF3, TRAF4, CD80, RRAD, H4C7, DOC2A, ISM1, ACSS1, PRKD3, HOXD4, ZNF546, RAG2, TTC12, PRIM2, LRTM3, NPAS3, HNMT, KLF13, H4C1, SLC12A8, HBM, ERGIC3, TSPAN1, THOC6, FANCC, DR1, RHOH, NHSL1, SH3BGRL2, DIO1, DOK1, GABRA4, ATP2A3, GJB2, MGAT4D, DYDC2, FOXD2, PNLIPRP3, CELA3B, AXIN1, ZNRD2, GFI1B, SHOX, CPVL, TMEM221, TEX46, EIF4EBP1, COLEC11, CLSTN2, PTPRC, SNTN, EPB41, GBE1, ALOX12, BRDT, NPHP3, NPRL2, PTPN1, DCLK1, DDX10, PPME1, ZFP1, KLHL1, FZD7, ROBO2, JMJD1C, COX10, CACNB3, ANKRD40, DLGAP3, GPR6, TBL3, MACROD1, RALYL, ARL17B, PHKG2, EHBP1L1, MAMDC4, CELSR1, BCAS4, PLK4, ZNF530, SLC9A2, INMT, CLDN12, KCNE5, CACNG8, BCL11A, SLIT1, RIPK4, AP4E1, POLR1H, YBX1, ANKRD24, TMEM218, HSPA1B, PCK1, DYNLT2, RPL36A, GABRE, PCDH8, MTHFD2L, TAC1, SIAH3, LOC100652777, FAM24A, CHRFAM7A, TH, HAO2, PADI1, ZNF595, BMP3, FGD2, ANK1, TMEM238L, ZNF732, CFAP46, NRP1, LRP1, FOXE1, SGCZ, SAMD5, FGD3, AUTS2, GPCPD1, P2RY10, TMEM259, NPIPB5, IKZF1, NPIPB8, SMPD1, FBXO22, CDH8, POC1A, SLCO4A1, RUBCN, RSAD2, SPACA6, PPP1R1C, DPT, CIRBP, LRIT1, MUC7, VPS35, OIT3, PLBD2, CARD9, AK7, KCTD11, CPA1, CPLX2, ZDHHC18, PKN3, ABHD11, USH1G, KMT2B, PLCXD1, FRG1, RBM48, EME1, RIF1, SNX8, FLVCR2, SGF29, DDX28, NR0B1, ABHD1, DLEU7, INPP5D, MRPL23, CEP89, GPR68, HMGA2, FHIP2B, EBP, SMIM10L2B, NFIB, KIZ, TRIM36, PAPOLB, MMP12, TASOR2, ZNF208, CYP27C1, KCNE4, TDRD6, FGFR2, ADAMTS18, GEMIN7, SRGAP3, TXNDC2, LYVE1, KCNG3, EREG, FGF13, CDH6, MTBP, CXCR4, SOCS3, BTRC, NPIPA5, HRC, HM13, PTPRN, SKP2, TMEFF2, SLC25A29, C9orf72, RPA4, MNMIP1, WDR91, SURF2, HPGD, SGPP2, MYNN, PRP4K, RIMBP2, SMIM10L2A, SLC7A8, VIPR2, SLC18A2, KRTAP19-1, IMMP1L, TCF3, HSPA1L, ASB10, PIK3R5, PIP5K1A, LXN, SPZ1, VMO1, CCNA2, TCERG1L, LRRFIP2, ASCL2, ZNF333, ZNF397, CHRNA7, ZC3H12D, DSE, TRPV2, GJB3, TBL1Y, MACC1, LY6K, MAPRE3, SLC4A9, UBR2, SVOPL, PGM2L1, LMOD3, HR, FRMD8, CLRN1, NAV3, COG2, IQCN, WARS2, NRTN, NCLN, WFDC11, ARHGAP29, VPS18, ADA, CFAP161, IQCH, MYCN, IL3RA, NOL12, LOXL1, ADAMTSL1, HKDC1, FBXO3, EMC1, PHC2, NR4A2, TMPO, AVL9, GPD1, SAA2, IL1RAP, VN1R2, PLCXD2, FOSL2, WDR76, SPTBN1, DEPDC1B, POLR3B, AQP12A, PRPSAP1, HBA2, ASB2, ESR1, REG3A, DGUOK, FZD9, HOXD11, DNALI1, RAB27B, ZDHHC1, INHBE, NREP, STMN1, PIEZO2, THAP2, PPOX, S100A10, CHRNB3, BTN2A2, ST8SIA4, MIP, TUB, UGT2B15, ZMIZ2, H4C6, PAX3, KNG1, TSPYL6, UNC13C, CNTN6, PYM1, MRTFA, ZNF567, LPAR5, KCNJ6, FBF1, MTHFR, CORO2A, LEKR1, ARHGAP15, OSBPL10, CD300A, NKX2-1, SPEF2, DSG1, TSEN54, APAF1, CARD8, ZNF230, MTSS1, RECK, LINGO3, KAT6A, LMAN1, UHRF1, HSPA1A, WDR88, VCPIP1, SPMIP10, MYOZ2, VSTM4, MAF, FKBP4, RAP2A, SEC22C, TMED6, GPR39, FAM234B, SPPL3, GHSR, CTSS, LGI2, CPA3, CADPS, ANXA2, PCDHGC4, ABCC3, UTP11, THEMIS, CLEC7A, RASGRP4, KCNA2, DTX3, GSTZ1, EPPIN, PITHD1, RTF2, FNIP1, LPO, ZNF814, TTC39C, FHAD1, PTPN21, SCN4A, PLEKHA3, HS3ST3B1, CHRM3, SEZ6L, COL9A1, DNLZ, ZSCAN12, DEFB1, C10orf53, SNX24, COL5A1, ATG9B, MMP10, OCIAD1, FAM167B, RET, HILPDA, FCRL4, GLYAT, APOC3, EEPD1, EBF3, ZBTB7A, PLA2G10, PARD3B, CA6, RSPO2, PRKACA, ARHGAP28, GGNBP2, P2RX1, DPH6, EN1, APLNR, NAP1L4, EXD3, MINDY4, TCHP, C2orf80, C2CD4A, ZNF616, CERS4, ZNF71, NUF2, MUC4, TMBIM4, HPS1, RYR2, CEP152, SMCHD1, CPAP, RPL18A, DNASE1, RAB3C, FLCN, OPALIN, KLK4, PDPK1, ARL10, RELN, P2RX7, SPINT1, CACNA1E, LY96, TTC22, NLRP2, ANGPT2, PLEKHH2, TBX1, FCN2, GRIA4, AKAP12, KDM5D, OR51E2, SHKBP1, RHOF, FEM1A, KCNK3, CFAP97, TNRC6A, PGR, RITA1, C17orf78, IL2RA, SUFU, RTBDN, DDX17, HOPX, PIK3R6, ANKLE1, ZDHHC24, MATN3, CYP2C9, NOTUM, TNIP3, RUNX2, DDB2, PCSK1, ANKRD29, ZNF585B, PCNT, SLC25A28, METAP1D, EPPIN-WFDC6, TAT, BSPRY, UPF3A, UBE2B, HAS1, DDX3Y, HABP4, TMEM213, SUSD1, FKBP15, AKR1C2, ELOA, SEC23IP, RARRES1, MMP28, AKR1C1, CMTM6, GPRC5A, CDH26, ITPR2, CCDC38, DRD2, DDC, SOX6, ASF1B, USP9X, MAGOHB, CSAG2, CES5A, CST1, ITPK1, NCF1, CGREF1, JCHAIN, MTMR7, BCL6, SMR3B, EXOC3L4, TEAD4, BMPR1A, PBX1, CFAP184, TMEM116, PCDHB1, STRN, PLA2G1B, TMEM245, PRAMEF10, MIA, NHLRC2, SMR3A, SPIB, CFAP95, TBX6, ARSD, FAM20A, SLC6A2, BFSP1, EMB, BMP2K, IFNA8, ATP4B, DCC, CEACAM6, BPI, TPTE, DAPL1, OSGIN1, SPATA22, HSD17B1, FUS, NPIPB11, PCDH20, TNMD, GRIN1, HBA1, TMEM40, LAMB4, KRT38, CNST, GTSE1, MTSS2, YTHDC2, SHANK2, ALDH1A1, CEACAM21, IGFBP5, NPIPB3, SLAMF1, KIF27, DOK6, FST, STATH, CREB3L1, RAD52, SLC27A2, PXDNL, COL8A2, DMAC2L, CCDC7, ZNF750, BTBD17, MELTF, ZNF562, MRGPRX3, IK, SERINC2, GOLGA6L6, ABI3BP, GPR26, OR2L2, NUP93, GIT2, SLC35D3, EIF2S2, CYSLTR1, STX8, SYNGR3, TACC2, RGCC, NPC1L1, GIP, NHERF2, CRHR1, LYLDT1, RNF144A, SLC2A13, NCAPG, JMJD6, ZMAT1, HEMGN, CSF3R, HNRNPC, WASHC1, NPIPB4, IL33R, SCML4, DOK4, WTIP, TOP3B, EPHA7, SHOX2, PLCH2, KDM8, MAPK8IP1, PAX2, ELAVL4, CYB5A, LSMEM1, PARM1, RBBP6, TRAF3IP3, MOGAT2, TFE3, HCFC1, ZC3HAV1, CACUL1, CBLN1, IL7R, SBNO2, SETD7, TMEM255A, CANT1, CDK12, POU5F2, NPSA, CCDC138
